Gene lists read by software from the paper's tables and supplementary files (Rummagene). Names were converted to human gene symbols, whatever the organism studied; row order is not kept.

Genes (28): ARF3 CEBPB CHST12 CISH CTDNEP1 EIF1 HBM IFI27 IFI44L ISG15 JUP LGALS9 LY6E MAFB MAP2K3 MPIG6B MYADM OAS3 PLAGL2 POLR2J2 RNF182 SIGLEC1 SIGLEC14 SLC38A5 TRIM14 UCP2 VAMP2 WASF2
Column: JAH3-13-e034417-s001.pdf-0-Unnamed_0; JAH3-13-e034417-s001.pdf-0-Unnamed_1

Genes (30): AGAP1 AHSP ALOX15 B3GAT1 CCNK CMPK2 EIF5A FTH1 FUS GPX1 IFI6 IFITM3 KLF4 LENG9 LRRN3 MANSC1 MOV10 OSBP2 OTOF PCBP2 POLR2J3 PPP3R1 RPS29 RSAD2 S100A10 SERPING1 TBX21 TCF7L2 TRIM58 VNN2
Column: JAH3-13-e034417-s001.pdf-1-ENSG00000140750; JAH3-13-e034417-s001.pdf-1-ARHGAP17

Genes (31): ANKRD22 APOL1 ATF7 AUTS2 CPT1A ELAPOR1 EPSTI1 GMPR GPR15 HMBS HMGB2 IFNAR2-IL10RB KCNJ15 LGALS3 MPO MX1 MX2 NIBAN3 NPIPB5 OAS1 RHD RPL39 SELENBP1 SHISA4 SPARC TPP1 UBB USP18 YBX3 ZACN ZBP1
Column: JAH3-13-e034417-s001.pdf-2-ENSG00000010030

Genes (30): ANKRD22 APOL1 ATF7 AUTS2 CPT1A ELAPOR1 EPSTI1 GMPR GPR15 HMBS HMGB2 KCNJ15 LGALS3 MPO MX1 MX2 NIBAN3 NPIPB5 OAS1 RHD RPL39 SELENBP1 SHISA4 SPARC TPP1 UBB USP18 YBX3 ZACN ZBP1
Column: JAH3-13-e034417-s001.pdf-2-ETV7

Genes (31): ASPH CA2 CDH2 CHPT1 CLC DSC2 FBN2 FOXO4 GCNT4 GSTO1 H2BC4 HSPA1A IFI44 IFIT3 ITLN1 JCHAIN LMO2 MAP1A MAP1LC3B2 MCTP2 MPL MTSS1 MYL6 NIBAN1 OASL ODC1 RPL37A STAT2 SULT1A3 TLDC2 TUBA4A
Column: JAH3-13-e034417-s001.pdf-3-ENSG00000100503; JAH3-13-e034417-s001.pdf-3-NIN

Paper: PMC11255619
